Gene lists read by software from the paper's tables and supplementary files (Rummagene). Names were converted to human gene symbols, whatever the organism studied; row order is not kept.

Genes (15): MMP1, CNTN2, NRXN3, MS4A2, NRXN1, MMP13, MMP3, KIT, CTNNA2, METTL3, MAPK4, CACNB2, FCER1A, SGCA, NCAM2
Column: mmc1.pdf-0-Name

Paper: PMC12337687
